Source: Rummagene, which extracts columns of genes from supplementary tables. Genes are given as human symbols even where the study used another organism, and not in the table's order.

Genes (6): RUNX2, PECAM1, BMP2, GAPDH, IL6, BGLAP
Column: BMRI2018-8139424.nxml--Gene
Caption: for BMP-2, VEGFA, RUNX2, OCN, CD31, VEGFR, CTSK, IL-6, and P53 were listed in **Table 1**  The primer pairs were used in the studyGAPDHBMP2VEGF165OCNRUNX2CD31IL6

Paper: PMC6304532
